Gene lists read by software from the paper's tables and supplementary files (Rummagene). Names were converted to human gene symbols, whatever the organism studied; row order is not kept.

Genes (14): SDC4, ALDH1A1, LGR5, ITGB4, ITGB1, ITGA4, ALCAM, SDC1, GAPDH, ITGA6, CD44, SDC3, CDH1, SDC2
Column: mmc1.pdf-0-Genes

Genes (9): SDC3, ITGA6, ITGB1, SDC1, ITGA4, GAPDH, SDC2, ITGB4, SDC4
Column: mmc1.pdf-2-Target_gene

Paper: PMC13544083
